Paper: PMC9388648
Source: Rummagene, which extracts columns of genes from supplementary tables. Genes are given as human symbols even where the study used another organism, and not in the table's order.

Column: 41598_2022_Article_18396.nxml--Gene_symbol
Caption: using CytoHubba: RSL1D1, RPS5, CCL5, HSPA8, PRKCQ, MMP9, ITGAM, LCK, IL7R, and HP (Table **3**)  Description of hub genesRSL1D1RPS5CCL5HSPA8PRKCQMMP9ITGAMLCKIL7RHP
Genes (10): HP, PRKCQ, HSPA8, RPS5, CCL5, RSL1D1, LCK, IL7R, ITGAM, MMP9

Column: 41598_2022_18396_MOESM2_ESM.xlsx-Sheet1-Table_S2_Filtering_of_DEGs_in_GSE168048
Caption: upregulated and 223 were downregulated in the GSE168048 dataset (Fig. 2B,D, and Supplementary Table **S2**)  Supplementary Information 2
Genes (429): FPR2, IL1R2, RAD51, LRG1, BTNL8, ADAMTS2, ATP2C2, PGLYRP1, CDC25B, LEF1, GRB10, COL17A1, THSD7A, TMT1B, SLC16A14, DAPK2, SPP1, BCL6, RAD54L, KLF12, SLC45A3, IL10, CRISPLD2, USP44, CDHR3, CENPA, WFDC2, MPZL2, OTOF, RETN, CYP4F22, CAPN5, LPCAT2, HMMR, PRDM5, P3H2, LYVE1, LGALS2, PCSK9, SALL2, RORC, SULT1B1, KLRB1, IL5RA, CD3D, SPC25, IL1R1, BMX, CDA, GALNT14, ARG1, PLPP3, SLC22A4, PTGER3, GSN, FCER1A, PYHIN1, ADAMTSL3, STAB2, GPR27, LRRC36, PIR, PRAG1, CD5, HLA-DQB2, TFF3, ZFP42, NR3C2, SGTA, THEMIS, ALOX5AP, CDKN3, CX3CR1, MAPK14, TLE3, FUT7, TGFBR3, CD248, IDO2, DGAT2, ARL4A, KLHL3, TK1, LILRA5, TENM3, CACNA2D2, SERPINB1, TP53I11, KIF14, OPLAH, GPR174, CLRN2, TDRD9, IGFBP6, NRN1, LCN2, MAP2K6, SLC4A10, DRC1, SAMSN1, HASPIN, IQGAP3, CLIC5, FOXC1, RBM20, NDRG2, SGK2, FOXQ1, LRRC4, SLC5A9, ORC1, KRTAP6-3, EBI3, PADI2, TPST1, RNASE1, C1QA, PAPSS2, MND1, LRRN3, RAB13, ABLIM1, CEACAM3, CD24, CLCA4, RTN4R, CYP4F3, PLXDC1, SDC4, FAR2, CPA3, CARNS1, TESPA1, MSRB3, IGSF21, ICA1, GADD45G, EPHX2, IKZF2, P2RY1, ANKRD20A1, QPCT, PTGDR2, CCL18, PLPPR3, ELOVL4, GGH, ADM, PTGDR, ISL2, PNPLA1, CDT1, E2F8, MMP9, ERLIN1, GRAPL, CETP, ECRG4, PLIN4, MCAM, CA4, OMG, SLC38A10, SMIM10, HMGB2, CYP4F8, INS, EPCAM, SPRY2, BCL11B, PPARG, PGD, ADAMTS10, DPYSL3, SIPA1L2, ECHDC3, MRC1, PDE7B, CD163, ENPP1, KLRG1, SLC22A31, C5AR2, BLMH, COLGALT2, ZFP14, ASIC1, DTL, SLC26A8, CFAP58, TPM2, BMP2, RNF24, HLA-DQA2, TRABD2A, SLCO2B1, CAMK2N1, LY9, RASGRP1, FBLN2, IL21R, DPF2, WFDC1, CDC42EP1, CHIT1, KL, P4HA2, ANG, ADAM23, CYP4F2, SIGLEC5, F12, SLPI, BACH2, SLC30A3, C3AR1, HLX, HECW2, CBS, RNASE4, UPP1, SH3PXD2B, TARM1, HLA-DRA, LIN7A, WNT3, NT5DC2, H1-0, KLRC4, SEMA4C, CRACDL, NSG1, FCGBP, SLC1A3, SPAG4, ACOX2, TNFAIP6, CEACAM4, RNF225, SH2D1A, DLC1, AMPH, NT5E, LAIR2, TEX36, HAPLN3, MGAM, GCA, OLAH, NLRP6, CRX, ASPH, UHRF1, HHIP, DCANP1, LHX1, EVL, ANXA3, MMP25, ASGR2, NOG, VSIG4, ACSL1, BCAT1, IRAK3, SELENOP, SPINT3, LRRTM1, PHC2, CCDC102B, CATSPERB, TMIGD3, TACSTD2, IL7R, ORM2, CD40LG, ADAM9, SAMD10, B3GNT8, KIF27, AZIN2, PGA3, GPR68, DYSF, TECRL, NXPH4, WDFY3, NCAPG, RNF144B, QSOX1, GOLGA7B, STBD1, MKI67, RORA, TMEM255A, CXCL6, IRAG1, ZNF365, PCLAF, TBC1D4, ELANE, ISLR2, NMNAT2, MANSC1, SKAP1, RAB15, TEF, CCNJL, PLIN5, CD6, RLN3, SYN2, EEIG1, HLA-DQB1, GATA2, ITM2A, GNLY, CCDC17, HPGDS, AGFG1, CAMTA1, SKA1, ERG, TRIM49, GYG1, GATA3, NMT2, TRIM51, LOC647264, SLC51A, ABCA13, ORM1, PADI4, SBK1, CYP19A1, S100A12, DIAPH3, FAM169A, MERTK, LYPD6B, CKAP4, MAP1LC3A, CLSPN, CKAP2L, TIAM1, TTC24, SAMD3, DPY19L3, PRTN3, TRIM54, CRTAM, CPE, DACH1, ANLN, ACVRL1, NELL2, RAB3D, MYO7A, TAAR5, LRRN1, GCNT4, ENPP3, HPD, CDCA5, CD3G, DEPDC1B, FMNL3, VNN1, ROPN1L, CHEK1, REPS2, HDC, MMP8, PLTP, TSGA10, SPINK8, CD8A, INHBB, TYMS, CNTNAP3B, GDF10, ZNF280B, ST6GALNAC3, ALPL, CSGALNACT2, LAMC1, FIGNL2, TCF7, WDR5, BPI, CREB5, KREMEN1, NNMT, ZNF610, RALGAPA2, AUNIP, LTB, TLE2, C1QB, GPR160, KIFC1, NSUN7, TIMP4, CD163L1, TPPP3, TMED7, MPO, SPRR2F, SDC1, HMGB3, FKBP5, TNFRSF25, RNASE2, ZNF831, PCOLCE2, MT1G, NECTIN2, C1QC, RGL1, PRRT4, NCF4, MS4A2, OLFM4, LILRB5, CYP4F12, CD8B, MCEMP1, LTB4R, CNTNAP3
